Paper: PMC6549573
Gene lists read by software from the paper's tables and supplementary files (Rummagene). Names were converted to human gene symbols, whatever the organism studied; row order is not kept.

Column: supp_mcs.a003665_Supplemental_Table_1.docx-0-Supplementary_Table_1_Next_Generation_Sequencing_via_Ion_Torrent_with_corresponding_clinical_response_3
Caption: Supplemental Material
Genes (10): ARID1B, FLT4, IDH1, IKBKE, KRAS, SETD2, SMAD4, STK11, TET2, TP53
